Source: Rummagene, which extracts columns of genes from supplementary tables. Genes are given as human symbols even where the study used another organism, and not in the table's order.

Genes (7): ANO5, BRD2, EWSR1, KRIT1, MAN2C1, NUMB, SMAD4
Column: fgene-16-1533637.nxml-TABLE_3-Gene_1

Genes (6): FRMD4A, GSE1, NIPSNAP3A, PDHX, RAB10, UBAP2
Column: fgene-16-1533637.nxml-TABLE_4-Gene_name

Genes (7): CSNK1E, MFSD8, PCNX1, PDHX, SCAF8, TUT7, ZC3H12B
Column: fgene-16-1533637.nxml-TABLE_4-Gene_name_1

Paper: PMC11839770
